Paper: PMC10240835
Source: Rummagene, which extracts columns of genes from supplementary tables. Genes are given as human symbols even where the study used another organism, and not in the table's order.

Column: supp_mcs.a006280_Supplemental_Table_1.xlsx-Complete_detected_variants-Unnamed_1
Caption: Supplemental Material
Genes (18): ARID1A, ATM, ATR, ATRX, CHEK1, COL2A1, ERBB2, IDH1, KEAP1, KIF1B, MLH1, RICTOR, ROS1, SETD2, SMARCA4, SMO, SPEN, TP53
